Paper: PMC12540182
Gene lists read by software from the paper's tables and supplementary files (Rummagene). Names were converted to human gene symbols, whatever the organism studied; row order is not kept.

Column: fonc-15-1679528.nxml-Table_2-Gene
Genes (15): TCF7L2, KRT18, BAX, TUBB6, TGFB2, KRT8, ELAVL1, SLC25A5, BRCA2, SOS1, AXIN1, PIK3R2, PRDX1, PTEN, EGFR

Column: fonc-15-1679528.nxml-Table_3-Gene
Genes (9): PIK3R2, PTEN, BRCA2, SOS1, ELAVL1, TCF7L2, TUBB6, EGFR, TGFB2
